Paper: PMC9361404
Source: Rummagene, which extracts columns of genes from supplementary tables. Genes are given as human symbols even where the study used another organism, and not in the table's order.

Column: v1.xml-Table_1-Gene
Genes (7): AP2S1, CASR, CDKN1B, GCM2, GNA11, MEN1, RET
